Paper: PMC13731184
Gene lists read by software from the paper's tables and supplementary files (Rummagene). Names were converted to human gene symbols, whatever the organism studied; row order is not kept.

Column: aac.01613-25-s0001.xlsx-Summary_table-Top_human_target; aac.01613-25-s0001.xlsx-Human_cmpd_targets-Unnamed_3
Genes (73): AAK1, ABCG2, ADCY10, ADORA1, AKT1, ALDH1A1, ATR, BMP1, CAD, CAMKK2, CDK9, CRHR1, CTSK, DCPS, DHFR, DYRK1A, EBP, EED, EIF4A1, ESR1, GAK, GCGR, GRM2, GSK3B, HDAC1, HDAC3, HDAC6, HDAC9, HIF1A, HRH3, HSP90AA1, HSP90AB1, HTR3D, IKBKB, IMPDH2, KCNH2, KCNMA1, KDR, KEAP1, LMNA, MAP2K1, MAP3K14, MAP3K8, MAP4K4, MAPKAPK2, MAT2A, MET, MMP12, MMP8, MTNR1B, NMT1, NOTCH1, NPEPPS, NTRK2, OPRK1, P2RY1, PIM1, PPARG, PRKCA, PSEN1, PSMB5, RABGGTA, RAF1, RARB, RET, SLC19A1, SRC, SYK, TACR3, TDP1, TGFBR1, TOP2A, TTK

Column: aac.01613-25-s0001.xlsx-LS_vs_dual-stage-Top_human_target
Genes (48): ABCG2, ADORA1, AKT1, ALDH1A1, ATR, BMP1, CAD, CAMKK2, CDK9, DHFR, DYRK1A, EBP, EED, EIF4A1, ESR1, GAK, GCGR, GRM2, HDAC1, HDAC3, HDAC6, HDAC9, HIF1A, HRH3, HSP90AA1, HTR3D, IMPDH2, KEAP1, MAP2K1, MAP3K14, MAP4K4, MMP12, MMP8, MTNR1B, NMT1, NOTCH1, NTRK2, P2RY1, PIM1, PPARG, PSEN1, PSMB5, RABGGTA, RARB, SLC19A1, SRC, TDP1, TTK
